Source: Rummagene, which extracts columns of genes from supplementary tables. Genes are given as human symbols even where the study used another organism, and not in the table's order.

Genes (616): ABCD3, ABCF2, ACTB, ACTBL2, ACTC1, ACTG1, ACTN1, ACTN4, ACTR1A, ACTR1B, ACTR2, ACTR3, AEBP1, ALDH1A1, ALDH1B1, ANGPTL2, ANPEP, ANXA2, AP2A1, AP2A2, AP2B1, AP2M1, AP3D1, APP, APRT, ARF4, ARHGAP10, ARHGEF2, ARHGEF40, ARL1, ARMCX3, ARPC1B, ARPC4, ASPH, ATAD3A, ATL3, ATP10D, ATP13A1, ATP1A1, ATP2A2, ATP2B1, ATP2B4, ATP2C1, ATP5F1A, ATP5F1B, ATP5F1C, ATP5PO, BAG2, BANF1, BCAR1, BCAR3, BTF3, BUD23, C11orf98, CACTIN, CALD1, CALM3, CAMK2D, CANX, CAPNS1, CAPZA1, CAPZA2, CAPZB, CAV1, CAVIN1, CCDC80, CCN1, CCT2, CCT3, CCT4, CCT6A, CCT8, CDC5L, CDIPT, CENPV, CFAP20, CFL1, CHCHD3, CKAP4, CLK3, CLTC, CMAS, CNP, CNTNAP1, COL12A1, COL1A1, COL1A2, COL3A1, COL5A1, COL5A2, COL5A3, COL6A1, COL6A2, COL6A3, COL8A1, COPA, COPE, CPSF1, CPSF4, CPSF6, CPXM2, CSNK1A1, CSRP2, CST1, CST3, CSTB, CTNND1, CTPS1, CTSB, CTSK, DARS1, DCTN1, DCTN2, DDOST, DDX1, DDX17, DDX18, DDX27, DDX28, DDX3X, DDX41, DDX5, DHCR7, DHX15, DIMT1, DKC1, DMD, DNAJA1, DNAJA2, DNAJB11, DNAJB6, DNAJC13, DNAJC9, DPM1, DPYSL2, DPYSL3, DRG1, DYNC1H1, DYNLL1, EEF1E1, EEF1G, EEF2, EFS, EFTUD2, EHBP1, EHD1, EHD2, EHD4, EIF2B1, EIF2S1, EIF2S2, EIF2S3, EIF4A1, EIF4A3, EIF5A2, EMD, EPB41L2, EPB41L3, EPB41L5, EPRS1, ERI1, ERLIN1, ERLIN2, ERP44, ESYT1, ESYT2, EXOC4, FAF2, FARP1, FARSA, FASN, FAU, FBL, FBLN2, FCF1, FGL2, FHOD1, FIP1L1, FLNA, FLNC, FMNL2, FN1, FNDC3B, FRG1, FTSJ3, G6PD, GAPDH, GCN1, GFPT1, GJA1, GLT8D1, GLYR1, GMPPA, GNAI2, GNB1, GNL2, GNL3, GPNMB, GPX8, GRWD1, GSN, H1-0, H1-1, H1-10, H1-2, H1-3, H1-4, H1-5, H2AC14, H2AC6, H2BC13, H3C15, H4C1, H6PD, HADHA, HADHB, HBS1L, HLA-A, HM13, HNRNPC, HNRNPF, HNRNPH1, HNRNPK, HNRNPM, HNRNPU, HNRNPUL1, HOOK3, HP1BP3, HSD17B12, HSP90AB1, HSPA1B, HSPA2, HSPA6, HSPA8, HSPA9, HSPB1, HSPD1, IARS1, ICMT, IDH2, IDH3B, IGFBP3, ILF2, ILF3, ILK, IMMT, IMP3, IMP4, INF2, IPO4, IPO5, IPO7, IPO9, IQGAP1, IQGAP3, ITCH, JUP, KANK2, KLHL21, KPNA2, KPNB1, KRT2, LARP4, LARS1, LBR, LGALS1, LLGL1, LLPH, LMNA, LMNB1, LMNB2, LMO7, LOX, LOXL2, LOXL4, LRP1, LRRC47, LRRC59, LUC7L, LUC7L2, LVRN, MACROH2A1, MAFF, MAGED1, MAGED2, MAP1B, MARF1, MARK3, MASP1, MAT2A, MATN2, MCM7, METTL17, MICU2, MMP14, MOGS, MRPL22, MSN, MTHFD1, MUC19, MVP, MXRA5, MYADM, MYH10, MYH11, MYH14, MYH9, MYL1, MYL12A, MYL6, MYL9, MYO1B, MYO1C, MYO1D, MYO1E, MYO6, MYOF, NACA, NAGLU, NAP1L1, NAT10, NDUFA10, NEK7, NF2, NGDN, NID2, NIFK, NMT1, NOL6, NOP16, NOP53, NOP56, NOP58, NOP9, NPM1, NR4A2, NRG1, NSUN2, NSUN5, NT5E, NUDT21, NUP107, NUP160, OSBPL3, OSTC, P4HA2, P4HB, PABPC1, PBXIP1, PCBP1, PCBP2, PCMT1, PDCD4, PDCD6, PDCD6IP, PDIA6, PEF1, PES1, PFKL, PFKP, PGM3, PHB2, PHGDH, PHLPP1, PKM, PLAT, PLBD2, PLCD3, PLEC, PLEKHO1, POLDIP3, PPP1CB, PPP2R1A, PPP2R2A, PRDX1, PRDX6, PRKCA, PRKCI, PRKDC, PRPF19, PRPF31, PRPF8, PRPS1L1, PRSS23, PSMC2, PSMC4, PSMC5, PSMD2, PTBP1, PTDSS1, PTPN13, PUF60, PXDN, RAB11FIP5, RAB14, RAB18, RAB1B, RAB2A, RAB32, RAB34, RAB3B, RAB3D, RAB5C, RAB6B, RACK1, RAN, RBBP4, RBM14, RBM27, RBM39, RBMX, RCC2, RCN2, REEP3, REEP4, RIOX1, RNH1, RPL10, RPL10A, RPL11, RPL13, RPL13A, RPL14, RPL15, RPL17, RPL18, RPL19, RPL21, RPL22, RPL22L1, RPL23, RPL23A, RPL24, RPL26, RPL27, RPL27A, RPL28, RPL29, RPL3, RPL30, RPL31, RPL32, RPL34, RPL35, RPL36A, RPL36AL, RPL37, RPL37A, RPL38, RPL4, RPL5, RPL6, RPL7, RPL7A, RPL7L1, RPL8, RPL9, RPLP0, RPLP1, RPN1, RPN2, RPS10, RPS11, RPS12, RPS13, RPS14, RPS15, RPS15A, RPS16, RPS17, RPS18, RPS19, RPS2, RPS20, RPS23, RPS24, RPS25, RPS26, RPS27A, RPS27L, RPS28, RPS29, RPS3, RPS3A, RPS4X, RPS4Y1, RPS5, RPS6, RPS7, RPS8, RPS9, RPSA, RRAS2, RRBP1, RRP1, RRP12, RSL1D1, RTCB, S100A13, S100A16, SACK1G, SAP30BP, SART1, SDHA, SEC16A, SEC23A, SEC61A1, SERPINE1, SERPINE2, SERPINH1, SF3A3, SF3B1, SF3B3, SFRP1, SFXN3, SGPL1, SLC16A3, SLC1A5, SLC25A1, SLC25A11, SLC25A3, SLC25A5, SLC25A6, SLC2A1, SLC39A14, SLC3A2, SLFN5, SLIT2, SLIT3, SNRNP200, SNRPD1, SNRPD3, SNU13, SNX18, SNX9, SON, SPTLC1, SQOR, SQSTM1, SRP14, SRP9, SRPRB, SRRM1, SSR3, SSR4, STAT1, STEEP1, STOML2, STT3A, STT3B, SULF1, SUN2, SURF4, TARDBP, TBC1D10B, TBL2, TCP1, TECR, TEX10, TFB1M, TFPI2, TGFBI, TGM2, THSD4, TIMP3, TLN1, TMEM165, TMEM33, TMEM43, TMOD3, TNC, TOPAZ1, TPP1, TRIM21, TRIM3, TRMT112, TRPV2, TSG101, TSR1, TSR3, TTYH3, TUBA1A, TUBA1B, TUBA1C, TUBB, TUBB2A, TUBB3, TUBB4B, TUBB6, TUBB8, TUBG1, TUFM, U2AF1, U2AF2, UBA5, UGDH, UMAD1, USP7, VCP, VDAC2, VIM, VPS28, VPS37A, VPS37B, VPS37C, WARS1, WNT5A, XPO1, XPOT, XRCC6, YBX1, YWHAE, YWHAQ, YWHAZ, ZFP91, ZNF281
Column: mSphere.00858-19-sd001.xlsx-All_proteins-Description

Paper: PMC7031616
